Gene lists read by software from the paper's tables and supplementary files (Rummagene). Names were converted to human gene symbols, whatever the organism studied; row order is not kept.

Genes (101): IMP3, DCP2, IGFBP1, SLC7A5, GEMIN4, DNAJA4, PSAT1, EIF2AK3, NOP56, DNAJC3, PARN, DKC1, NOP14, CEBPB, ATP6V0D1, ALDH18A1, TARS1, IARS1, CXXC1, EIF4A2, SPCS1, RRP9, EIF2S1, VEGFA, WFS1, CEBPG, STC2, ZBTB17, LSM1, CNOT6, EEF2, EXOC2, KDELR3, GOSR2, SEC31A, PREB, DDIT4, SEC11A, FUS, SLC1A4, EIF4E, HERPUD1, MTHFD2, ASNS, BAG3, ARFGAP1, EIF4A3, MTREX, CHAC1, BANF1, SRPRB, EDC4, EXOSC4, ATF6, KIF5B, PAIP1, CNOT2, SPCS3, HYOU1, EXOSC1, SSR1, DCTN1, SERP1, ATF3, NABP1, EXOSC10, CNOT4, ERN1, RPS14, CKS1B, TATDN2, ATF4, POP4, PDIA6, EDEM1, DNAJB9, EXOSC2, SRPRA, SDAD1, XBP1, SKIC3, XPOT, IFIT1, DDX10, NPM1, H2AX, NOLC1, DCP1A, WIPI1, SHC1, LSM4, SLC30A5, EIF4EBP1, TUBB2A, EIF4G1, YWHAZ, TSPYL2, EXOSC5, ERO1A, CALR, NHP2
Column: Table_2.xlsx-Sheet1-id
Caption: of which were upregulated and 58 of which were downregulated ( Figure 2A , **Supplementary Table 2**)  Click here for additional data file

Genes (28): CEBPB, LSM4, DNAJB9, SLC1A4, CHAC1, XBP1, DNAJA4, CKS1B, SLC7A5, PSAT1, KDELR3, EEF2, CALR, SERP1, BAG3, IFIT1, SRPRB, STC2, EXOSC4, EIF4EBP1, HERPUD1, EIF2AK3, ERN1, CXXC1, IGFBP1, YWHAZ, ASNS, TSPYL2
Column: Table_3.xlsx-Sheet1-Unnamed_0
Caption: were included in univariate Cox regression analysis to identify 28 UPR-related prognostic genes ( **Supplementary Table 3**)  Click here for additional data file

Paper: PMC9885260
